Paper: PMC8931282
Source: Rummagene, which extracts columns of genes from supplementary tables. Genes are given as human symbols even where the study used another organism, and not in the table's order.

Column: fmed-09-845094.nxml--Unnamed_5
Caption: status of and other parameters related to miR-625 in different cancers are depicted in **Table 1**  The expression, clinical significance, function, and mechanism of miR-625 in different cancersRunx1t1, TCF4, RBM24NUAK1AXLPCNA, cyclin D1, cyclin E, p16, p21ResistinHOXB5PKM2CPSF7IGF2BP1NFKB1, cyclin D1, CDK4LRRC8EYAP-1IGF-1RYY1SOX2SOX4SOX12/MMP-9AEG-1MAP2K6LASP1ZEB2HMGA1AKT2CCND1STAT3EZH2NFIXALDH1A1ILK
Genes (25): AKT2 ALDH1A1 AXL CCND1 CPSF7 EZH2 HMGA1 HOXB5 IGF2BP1 ILK LASP1 LRRC8E MAP2K6 MMP9 MTDH NFIX NUAK1 PKM SOX12 SOX2 SOX4 STAT3 YAP1 YY1 ZEB2
